Paper: PMC11640950
Source: Rummagene, which extracts columns of genes from supplementary tables. Genes are given as human symbols even where the study used another organism, and not in the table's order.

Column: ijms-25-12648.nxml-Table_2-Gene
Genes (27): ID1, ACVR1C, SERPINE1, TGFBR1, ACVR1, BMPR2, BMP4, SMAD2, BMP7, ACVR2A, BMP2, BMPR1A, ID3, MT-CO2, SPP1, ACVR1B, SMAD1, TGFBR2, BMPR1B, SMAD3, ACVR2B, SMAD9, GAPDH, TGFB1, IFT88, SMAD5, GDF2
